Paper: PMC7973265
Source: Rummagene, which extracts columns of genes from supplementary tables. Genes are given as human symbols even where the study used another organism, and not in the table's order.

Column: Table_1.xlsx-Supplementary_Table_1-Unnamed_2
Caption: Click here for additional data file
Genes (32): ALOX5AP ANKRD46 BEST3 C1QTNF6 CALHM5 CCN2 CDCA7L CSMD1 DEPDC1B ELAVL2 EXO1 FJX1 GPRC5A GSC H2BC11 IFI6 IGFBP3 KIFC1 MAL2 MAP1A MNX1 NCOA7 NECAB1 NRP1 PREX2 PTPRB RAB3B RUNX1T1 SEMA3C SYT15 TNIP3 YAP1
